Source: Rummagene, which extracts columns of genes from supplementary tables. Genes are given as human symbols even where the study used another organism, and not in the table's order.

Genes (198): TRAF2, GLS, IL3, VDAC3, TFRC, TNFRSF10D, IFNA16, FADD, CASP3, IFNA7, SLC3A2, ULK2, SAT1, RELA, CASP4, DBT, ACSL5, IFNA21, PIK3CD, ATG7, PIK3C3, NLRP1, DHX9, CDKN2A, PDHB, ULK1, PRNP, ATP7B, SLC39A14, SAT2, LPCAT3, ATG4D, NFKBIA, ATG4B, IFNA10, BIRC2, TP53, ATP7A, CFLAR, CHP2, PPP3R1, BAD, PIK3CG, STEAP3, ACSL1, SLC31A1, PRKAR2B, PRKX, VDAC2, PIK3CA, GZMA, TLR3, GABARAPL2, LIAS, DLST, CASP6, TNFRSF1A, PIK3R5, CASP10, PPP3R2, GSDMA, CHP1, PRKAA1, MAP1LC3C, HMOX1, NLRP9, TRADD, AKT3, AKT2, BECN2, GABARAP, NTRK1, TNFRSF10B, TNFRSF10C, IRAK4, PRKACG, ATG4A, AIFM1, RIPK3, SLC39A8, ALOX15, PDHA1, BCL2L1, CAPN2, APIP, FTMT, PRKAR1A, TNFRSF10A, AKT1, DFFA, IFNA6, TNFSF10, PRKAR1B, MAP3K14, IFNA5, APAF1, FASLG, ATG12, MLKL, IL3RA, MTF1, IFNA2, PIK3CB, IKBKB, GZMB, CYCS, ACSL6, GCSH, IL1R1, PIK3R4, GCLM, MAP1LC3A, IFNA14, CHUK, GSDME, GCLC, ENDOG, FDX1, IFNA13, IFNG, CASP9, AIM2, FTL, NFKB1, RIPK1, IFNA17, MAP1LC3B, ZBP1, PIK3R2, IL1B, SLC40A1, PRKAA2, BIRC3, CAPN1, NAIP, ATG4C, TF, PCBP2, BID, CASP7, IFNA4, IRAK1, PIK3R3, SLC7A11, ELANE, CYBB, TNF, ULK3, NLRP6, IRAK2, CP, CASP1, GABARAPL1, NLRC4, ATM, PRKACA, ACSL3, IFNA8, TREM2, LIPT1, ATG5, PRKAR2A, GSDMC, GSS, FTH1, IL1A, FAS, DFFB, DLAT, GSDMB, PIK3R1, PPP3CC, BAX, PPP3CB, PPP3CA, PRKACB, PCBP1, EXOG, IFNA1, IKBKG, GPX4, ENDOD1, NGF, ATG3, CASP8, IRAK3, INS, SLC11A2, DLD, IL1RAP, CSF2RB, BECN1, ACSL4, GSDMD, NCOA4, XIAP, BCL2, MYD88
Column: 40001_2025_2818_MOESM4_ESM.xlsx-Table_S1-Unnamed_1

Genes (30): LHX1, ONECUT1, CD34, ADAMTS9, PPEF2, OPN1SW, OPN1LW, GNAT2, CAMK2B, RGS5, C1QA, CD163, ONECUT2, CLU, GAD1, APOE, TMEM119, OPN1MW, VWF, TMEM215, SLC17A6, NR2E3, AIF1, PDE6A, NEFM, C1QL2, CDH5, TRPM1, GRM6, GLUL
Column: 40001_2025_2818_MOESM4_ESM.xlsx-Table_S2-Unnamed_1

Paper: PMC12232749
